Paper: PMC12046622
Gene lists read by software from the paper's tables and supplementary files (Rummagene). Names were converted to human gene symbols, whatever the organism studied; row order is not kept.

Column: v1.xml-Table_1-Gene
Genes (18): CRHR2, SLC6A2, DRD4, GRIK4, TPH2, GRIK2, FKBP5, COMT, DRD2, BDNF, MAOA, ACE, SLC6A3, CREB1, CRHR1, SLC6A4, NR3C1, TPH1

Column: v1.xml-Table_2-Gene
Genes (6): SLC6A4, TPH1, BDNF, DRD2, CNR1, DRD4
